Paper: PMC11865799
Gene lists read by software from the paper's tables and supplementary files (Rummagene). Names were converted to human gene symbols, whatever the organism studied; row order is not kept.

Column: jitc-13-2-s003.xlsx-Sheet1-Supplementary_Table_2_20_Types_of_Post-Translational_Modification_Gene_Sets
Genes (41): AADAT, ACAT1, BRD3, BRD4, EIF6, ELP3, EP300, FGR, GOT2, GTF3C4, HAT1, HDAC1, HDAC10, HDAC11, HDAC2, HDAC3, HDAC4, HDAC5, HDAC6, HDAC7, HDAC8, HDAC9, KAT14, KAT2B, KAT5, KAT6A, KAT6B, KAT7, KAT8, KYAT3, NCOA3, PAG1, PBRM1, SIRT1, SIRT2, SIRT3, SIRT4, SIRT5, SIRT6, SIRT7, SRC

Column: jitc-13-2-s003.xlsx-Sheet1-Unnamed_1
Genes (6): CPT1A, EP300, KAT2A, PAG1, SIRT5, SIRT7

Column: jitc-13-2-s003.xlsx-Sheet1-Unnamed_3
Genes (7): EP300, KAT2A, KAT8, PAG1, SIRT1, SIRT2, SIRT3

Column: jitc-13-2-s003.xlsx-Sheet1-Unnamed_4
Genes (5): EP300, HDAC1, HDAC2, PAG1, SIRT3

Column: jitc-13-2-s003.xlsx-Sheet1-Unnamed_6
Genes (26): ABHD17A, ABHD17B, ABHD17C, PPT1, ZDHHC1, ZDHHC11, ZDHHC12, ZDHHC13, ZDHHC14, ZDHHC15, ZDHHC16, ZDHHC17, ZDHHC18, ZDHHC19, ZDHHC2, ZDHHC20, ZDHHC21, ZDHHC22, ZDHHC23, ZDHHC3, ZDHHC4, ZDHHC5, ZDHHC6, ZDHHC7, ZDHHC8, ZDHHC9

Column: jitc-13-2-s003.xlsx-Sheet1-Unnamed_7
Genes (5): ARF1, ARF6, NMT1, NMT2, SIRT6

Column: jitc-13-2-s003.xlsx-Sheet1-Unnamed_8
Genes (408): AFF4, AKTIP, AMFR, ANAPC11, ANKIB1, AREL1, ARIH1, ARIH2, ARK2C, BARD1, BFAR, BIRC2, BIRC3, BIRC6, BIRC7, BMI1, BRAP, BRCA1, CBL, CBLB, CBLC, CBLL1, CBLL2, CCNB1IP1, CDC34, CGRRF1, CHFR, CNOT4, COP1, CUL9, DCST1, DTX1, DTX2, DTX3, DTX3L, DTX4, DZIP3, E4F1, FANCL, G2E3, HACE1, HECTD1, HECTD2, HECTD3, HECTD4, HECW1, HECW2, HERC1, HERC2, HERC3, HERC4, HERC5, HERC6, HLTF, HUWE1, IHO1, IRF2BP1, IRF2BP2, IRF2BPL, ITCH, KCMF1, KMT2C, KMT2D, LNX1, LNX2, LONRF1, LONRF2, LONRF3, LRSAM1, LTN1, MAEA, MAP3K1, MDM2, MDM4, MECOM, MEX3A, MEX3B, MEX3C, MEX3D, MGRN1, MIB1, MIB2, MID1, MID2, MKRN1, MKRN2, MKRN3, MNAT1, MSL2, MUL1, MYCBP2, MYLIP, NEDD4, NEDD4L, NEURL1, NEURL1B, NEURL3, NFX1, NFXL1, NHLRC1, NOSIP, NSMCE1, OBI1, PCGF1, PCGF2, PCGF3, PCGF5, PCGF6, PDZRN3, PDZRN4, PELI1, PELI2, PELI3, PEX10, PEX12, PEX2, PHF7, PHRF1, PJA1, PJA2, PLAG1, PLAGL1, PML, PPIL2, PRKN, PRPF19, RAD18, RAG1, RAPSN, RBBP6, RBCK1, RBX1, RC3H1, RC3H2, RCHY1, RFFL, RFPL1, RFPL2, RFPL3, RFPL4A, RFPL4AL1, RFPL4B, RFWD3, RING1, RLF, RLIM, RMND5A, RMND5B, RNF10, RNF103, RNF11, RNF111, RNF112, RNF113A, RNF113B, RNF114, RNF115, RNF121, RNF122, RNF123, RNF125, RNF126, RNF128, RNF13, RNF130, RNF133, RNF135, RNF138, RNF139, RNF14, RNF141, RNF144A, RNF144B, RNF145, RNF146, RNF148, RNF149, RNF150, RNF151, RNF152, RNF157, RNF166, RNF167, RNF168, RNF169, RNF17, RNF170, RNF175, RNF180, RNF181, RNF182, RNF183, RNF185, RNF186, RNF187, RNF19A, RNF19B, RNF2, RNF20, RNF207, RNF208, RNF212, RNF212B, RNF213, RNF214, RNF215, RNF216, RNF217, RNF220, RNF222, RNF223, RNF224, RNF225, RNF24, RNF25, RNF26, RNF31, RNF32, RNF34, RNF38, RNF39, RNF4, RNF40, RNF41, RNF43, RNF44, RNF5, RNF6, RNF7, RNF8, RNFT1, RNFT2, RSPRY1, SCAF11, SH3RF1, SH3RF2, SH3RF3, SHPRH, SIAH1, SIAH2, SIAH3, SMURF1, SMURF2, STUB1, SYVN1, TMEM129, TOPORS, TRAF2, TRAF3, TRAF4, TRAF5, TRAF6, TRAF7, TRAIP, TRIM10, TRIM11, TRIM13, TRIM15, TRIM17, TRIM2, TRIM21, TRIM22, TRIM23, TRIM24, TRIM25, TRIM26, TRIM27, TRIM28, TRIM3, TRIM31, TRIM32, TRIM33, TRIM34, TRIM35, TRIM36, TRIM37, TRIM38, TRIM39, TRIM4, TRIM40, TRIM41, TRIM42, TRIM43, TRIM43B, TRIM45, TRIM46, TRIM47, TRIM48, TRIM49, TRIM49B, TRIM49C, TRIM49D1, TRIM5, TRIM50, TRIM51, TRIM52, TRIM54, TRIM55, TRIM56, TRIM58, TRIM59, TRIM6, TRIM60, TRIM61, TRIM62, TRIM63, TRIM64, TRIM64B, TRIM64C, TRIM65, TRIM67, TRIM68, TRIM69, TRIM7, TRIM71, TRIM72, TRIM73, TRIM74, TRIM75, TRIM77, TRIM8, TRIM9, TRIML1, TRIML2, TRIP12, TTC3, UBA1, UBA2, UBA3, UBA5, UBA6, UBA7, UBE2A, UBE2B, UBE2C, UBE2D1, UBE2D2, UBE2D3, UBE2D4, UBE2E1, UBE2E2, UBE2E3, UBE2F, UBE2G1, UBE2G2, UBE2H, UBE2I, UBE2J1, UBE2J2, UBE2K, UBE2L3, UBE2L5, UBE2L6, UBE2M, UBE2N, UBE2NL, UBE2O, UBE2Q1, UBE2Q2, UBE2QL1, UBE2R2, UBE2S, UBE2T, UBE2U, UBE2V1, UBE2V2, UBE2W, UBE2Z, UBE3A, UBE3B, UBE3C, UBE3D, UBE4A, UBE4B, UBOX5, UBR1, UBR2, UBR3, UBR4, UBR5, UBR7, UHRF1, UHRF2, UNK, UNKL, VPS11, VPS18, VPS41, VPS8, WDR59, WDSUB1, WWP1, WWP2, XIAP, ZBTB12, ZFP91, ZFPL1, ZFTRAF1, ZNF280A, ZNF341, ZNF511, ZNF521, ZNF598, ZNRF1, ZNRF2, ZNRF3, ZNRF4, ZXDC

Column: jitc-13-2-s003.xlsx-Sheet1-Unnamed_9
Genes (16): CBX4, PIAS1, PIAS2, PIAS3, PIAS4, RANBP2, SAE1, SENP1, SENP2, SENP3, SENP5, SENP6, SENP7, UBA2, UBE2I, ZNF451

Column: jitc-13-2-s003.xlsx-Sheet1-Unnamed_10
Genes (21): COPS5, COPS6, CUL1, CUL2, CUL3, CUL4A, CUL4B, CUL5, CUL7, DCUN1D1, DCUN1D2, DCUN1D3, DCUN1D4, DCUN1D5, NAE1, NEDD8, RBX1, SENP8, UBA3, UBE2F, UBE2M

Column: jitc-13-2-s003.xlsx-Sheet1-Unnamed_11
Genes (8): HERC5, HERC6, TRIM21, TRIM25, TRIM38, UBA7, UBE2L6, USP18

Column: jitc-13-2-s003.xlsx-Sheet1-Unnamed_12
Genes (11): ATG12, ATG16L1, ATG3, ATG5, ATG7, GABARAP, GABARAPL1, GABARAPL2, MAP1LC3A, MAP1LC3B, MAP1LC3C

Column: jitc-13-2-s003.xlsx-Sheet1-Unnamed_14
Genes (5): UBA5, UFC1, UFL1, UFSP1, UFSP2

Column: jitc-13-2-s003.xlsx-Sheet1-Unnamed_15
Genes (50): CARM1, DOT1L, EHMT1, EHMT2, KDM1A, KDM1B, KDM2A, KDM2B, KDM3A, KDM3B, KDM4A, KDM4B, KDM4C, KDM4D, KDM5A, KDM5B, KDM5C, KDM5D, KDM6A, KDM6B, KDM7A, KMT2A, KMT2B, KMT2C, KMT2D, NSD1, NSD2, NSD3, PHF8, PRDM9, PRMT1, PRMT2, PRMT3, PRMT5, PRMT6, PRMT7, PRMT8, PRMT9, SETD1A, SETD1B, SETD2, SETDB1, SETDB2, SETMAR, SMYD2, SMYD3, SMYD4, SMYD5, SUV39H1, SUV39H2

Column: jitc-13-2-s003.xlsx-Sheet1-Unnamed_16
Genes (53): ALG1, ALG12, ALG2, ALG3, ALG5, ALG6, ALG8, ALG9, B3GNT2, B3GNT3, B3GNT4, B3GNT5, B3GNT6, B3GNT7, B3GNT8, B3GNT9, B4GALT1, B4GALT2, B4GALT3, B4GALT4, B4GALT5, B4GALT6, B4GALT7, DPAGT1, DPM1, DPM2, DPM3, GALNT1, GALNT10, GALNT11, GALNT12, GALNT13, GALNT14, GALNT15, GALNT16, GALNT17, GALNT18, GALNT2, GALNT3, GALNT4, GALNT5, GALNT6, GALNT7, GALNT8, GALNT9, MGAT1, MGAT2, MGAT3, MGAT5, OSTC, PDCD11, STT3A, STT3B

Column: jitc-13-2-s003.xlsx-Sheet1-Unnamed_18
Genes (7): ADH5, CASP3, GAPDH, GSTP1, PDIA3, TXN, TXNRD1

Column: jitc-13-2-s003.xlsx-Sheet1-Unnamed_19
Genes (33): ABL1, AKT1, AKT2, AKT3, CAMK2A, CAMK2B, CAMK2D, CAMK2G, DUSP1, DUSP2, DUSP3, EGFR, JAK1, JAK2, JAK3, MAP2K1, MAP2K2, MAPK1, MAPK3, PDGFRB, PPP1CA, PPP1CB, PPP1CC, PPP2CA, PPP2CB, PRKACA, PRKACB, PRKACG, PTPN1, PTPN11, PTPRC, SRC, TYK2

Column: jitc-13-2-s003.xlsx-Sheet1-Unnamed_20
Genes (126): ABRAXAS2, ADRM1, ATXN3, ATXN3L, ATXN7L3, BABAM1, BABAM2, BAP1, BRCC3, CYLD, EIF3F, ENY2, HIF1A, IKBKG, JOSD1, JOSD2, MAP3K7, MDM2, MINDY1, MINDY2, MYC, MYSM1, NLRP3, OTUB1, OTUB2, OTUD1, OTUD3, OTUD4, OTUD5, OTUD6A, OTUD6B, OTUD7A, OTUD7B, OTULIN, PSMD14, RIPK1, RPS27A, SPATA2, STAMBP, STAMBPL1, TNFAIP3, TP53, TRAF2, TRAF3, TRAF6, UBC, UCHL1, UCHL3, UCHL5, USP1, USP10, USP11, USP12, USP13, USP14, USP15, USP16, USP17L1, USP17L10, USP17L11, USP17L12, USP17L13, USP17L15, USP17L17, USP17L18, USP17L19, USP17L2, USP17L20, USP17L21, USP17L22, USP17L24, USP17L25, USP17L26, USP17L27, USP17L28, USP17L29, USP17L3, USP17L30, USP17L4, USP17L5, USP17L8, USP18, USP19, USP2, USP20, USP21, USP22, USP24, USP25, USP26, USP27X, USP28, USP29, USP3, USP30, USP31, USP32, USP33, USP34, USP35, USP36, USP37, USP38, USP39, USP4, USP40, USP42, USP44, USP45, USP46, USP47, USP48, USP49, USP5, USP51, USP6, USP7, USP8, USP9X, USP9Y, VCPIP1, WDR20, WDR48, YOD1, ZC3H12A, ZRANB1

Column: jitc-13-2-s007.xlsx-Sheet1-Supplementary_Table_6_32_prognosis-related_MPRGs
Genes (31): ALG3, ARF6, ATG5, B3GNT3, B4GALT2, BRCA1, DCUN1D5, DPM1, DTX2, GALNT14, HAT1, HDAC2, PSMD14, SMYD2, STT3B, TRAF4, TRAIP, TRIM31, TRIM47, TXN, UBC, UBE2C, UBE2N, UBE2T, UBE2V2, UBE2Z, UBE3C, UHRF1, USP5, ZDHHC5, ZNRF3
